Paper: PMC9024070
Gene lists read by software from the paper's tables and supplementary files (Rummagene). Names were converted to human gene symbols, whatever the organism studied; row order is not kept.

Column: 40168_2022_1260_MOESM4_ESM.xlsx-c_Alignments_60_ID_80_COVER-Unnamed_17
Caption: human proteome and HERV-K proteins Gag, Pro, Pol, Env, and Rec (UniProt IDs # P6**2**)  Additional file 3
Genes (17): FLNA, FCGBP, PRB4, EZR, FGB, MUC5AC, IMPA1, FAM135A, CDCA2, TF, RAB44, JCHAIN, HMGN2, H1-10, PSAP, ACTR3, HBB
